Paper: PMC7746753
Gene lists read by software from the paper's tables and supplementary files (Rummagene). Names were converted to human gene symbols, whatever the organism studied; row order is not kept.

Column: 41598_2020_Article_79268.nxml--Protein
Caption: and the stringApp, and input the MeCP2-bound genes filtered with the Matrix-GC procedure (Table **1**)  Top 30 hub proteins, ranked by node degree, from protein–protein interaction analysisEP300CHD8MECP2PTENKMT2CSIN3AKDM6AGRIN2BUBE3ASETD1BNF1SLC6A3YY1SMARCA2HDAC4GRM5KAT2BDNMT3AMTORKMT2AFMR1SHANK2CNTNAP2ASH1LSYNGAP1SMARCC2PPP2CAPOGZPAX6
Genes (29): ASH1L, CHD8, CNTNAP2, DNMT3A, EP300, FMR1, GRIN2B, GRM5, HDAC4, KAT2B, KDM6A, KMT2A, KMT2C, MECP2, MTOR, NF1, PAX6, POGZ, PPP2CA, PTEN, SETD1B, SHANK2, SIN3A, SLC6A3, SMARCA2, SMARCC2, SYNGAP1, UBE3A, YY1

Column: 41598_2020_79268_MOESM1_ESM.xlsx-Table_S5-Supplementary_Table_S5_Protein-protein_interaction_network_hub_proteins_across_different_brain_disorder
Caption: disorders, we used neuropsychiatric and neurological disorders data gathered from multiple studies (Supplementary Table **S1**)  Supplementary Tables
Genes (585): ABCA7, ABCB1, ABT1, ACO2, ACTR1A, ACTR5, ADCY2, ADGRL3, ADNP, ADRA1A, ADRA1B, ADRA2C, AHI1, AKAP6, AKT3, ALDOA, ALMS1, ANAPC7, ANK2, ANK3, ANP32E, AP1S2, AP3B2, AREL1, ARFGAP2, ARHGAP1, ARHGAP27, ARHGEF9, ARID1B, ARL5B, ARPC3, ARTN, ARX, AS3MT, ASCL1, ASH1L, ASTN2, ATF4, ATP13A1, ATP1A1, ATP1A3, ATP2A2, ATP2C2, ATP5MK, ATP6V0B, ATPAF2, AUTS2, B4GALT2, B9D1, BACH2, BAG4, BAIAP2, BAZ2B, BCHE, BCL11A, BCL11B, BCL2L12, BEND4, BIN1, BORCS7, BRAF, BRD8, BSN, C2orf69, C8orf74, CACNA1A, CACNA1C, CACNA1D, CACNA1H, CACNA2D3, CACNB2, CACYBP, CALB2, CAMK2A, CAMK2B, CAMK2D, CAMK2G, CASS4, CCDC24, CCNK, CD2AP, CD38, CD40, CD58, CD6, CD86, CDC20, CDC23, CDC25C, CDH13, CDH9, CDK13, CDKL5, CELF1, CENPL, CENPM, CENPT, CEP290, CHD1, CHD3, CHD7, CHD8, CHL1, CHRM4, CHRNA2, CHRNA3, CHRNA5, CHRNA7, CHRNB4, CILP2, CKAP5, CLEC16A, CLP1, CLU, CNKSR2, CNNM2, CNOT1, CNOT3, CNR1, CNTN4, CNTN5, CNTNAP2, CNTNAP5, COP1, CPEB1, CPLX2, CRB1, CREB3L1, CRHR1, CROT, CSMD1, CTNNA2, CTNNA3, CTNND1, CTNND2, CTSB, CUL3, CUX1, CUX2, CXCR5, CYP27B1, DARS2, DBH, DCAF4L1, DCP1A, DDB2, DDC, DDHD2, DDX28, DDX3X, DEPDC1B, DEPDC5, DGKQ, DHCR7, DIRAS2, DISC1, DLG2, DMD, DMTF1, DNMT3A, DOC2A, DOP1A, DPH2, DPP6, DRC3, DRD1, DRD2, DRD4, DRD5, DRG2, DSCAM, DUS2, DUSP11, DYRK1A, EDC4, EEF1A2, EGR1, EHMT1, EOMES, EP300, EPHA1, EPHB2, EPHX2, ERBB4, ERCC8, ESR2, ETF1, EVI5, F2, FAM47E, FAM53C, FBXO11, FCF1, FERMT2, FES, FGFR1, FHIT, FIMP1, FMR1, FOXG1, FOXP1, FOXP2, FTCDNL1, FURIN, FXR1, GABBR2, GABRA3, GABRB3, GALC, GATAD2A, GBA1, GDPD3, GFOD1, GID4, GLT8D1, GNL3, GPC5, GPC6, GPNMB, GRIA1, GRIN2A, GRIN2B, GRIP1, GRM1, GRM3, GRM5, GRM7, GRM8, H1-5, H2AC16, H2BC13, H2BC15, H2BC17, H3C11, H3C12, H4C13, HARS1, HDAC4, HDAC8, HERC2, HIP1R, HIRIP3, HLA-B, HLA-DQA1, HLA-DQB1, HLA-DRB1, HLA-DRB5, HMGN4, HNRNPU, HOMER2, HOXA1, HSPA1A, HSPA9, HSPD1, HSPE1, HTR1B, HTR1D, HTR2A, HTR2C, HTT, HUWE1, HYKK, IL12A, IL22RA2, IL2RA, IL7R, ILF2, IMMP2L, INO80E, INPP5D, INTS1, INTS6, IQSEC2, IREB2, IRF3, IRF8, ITIH3, ITIH4, ITPR3, KANSL1, KAT2B, KAT5, KAT6A, KAT8, KATNAL2, KCNB1, KCTD13, KDM3B, KDM4A, KDM5B, KDM6A, KIF20A, KIF5C, KLC1, KLHL20, KMT2A, KMT2C, KMT5A, KMT5B, LCAT, LEO1, LMAN2L, LPAR2, LRFN5, LRP1, LRP1B, LRRK2, LSM1, MAD1L1, MAOB, MAP3K11, MAPK1, MAPK3, MAPK7, MAPT, MARS2, MBD5, MCCC1, MCHR1, MCL1, ME1, MECP2, MED13, MED13L, MEF2C, MEIS2, MET, METTL1, MMEL1, MPPED2, MR1, MRM2, MRPS14, MS4A6A, MTOR, MTRFR, MYC, MYO15A, NACC1, NCAN, NCK1, NCKAP1, NCOR1, NDE1, NDUFA6, NDUFAF2, NEGR1, NEK4, NF1, NIPBL, NKAIN2, NKAPL, NLGN3, NLGN4X, NMB, NME8, NMUR2, NOS1, NPY, NR1H3, NR2F1, NRG1, NRGN, NRXN1, NSD1, NSD3, NSUN6, NT5C2, NT5DC2, NTF3, NTNG1, NTRK2, NUCKS1, NUDT1, OCRL, OGFOD2, OLIG3, OPCML, PA2G4, PACSIN3, PAX5, PAX6, PCDH19, PCGF6, PDCD11, PDE4B, PDE4D, PGBD1, PHF21A, PHF3, PHF5A, PHF8, PHIP, PICALM, PIK3R2, PITPNM2, PJA1, PLCB2, PLCG1, PLEK, PLPP5, PNPO, POGZ, PPID, PPP1CC, PPP1R3B, PPP2CA, PPP2R2A, PPP2R3A, PPP2R5D, PPP4C, PRKCD, PRKN, PRMT1, PRPF3, PRR12, PSEN2, PSMA4, PSMB10, PSMD12, PSMD6, PTCHD1, PTEN, PTGER4, PTK2B, PTPN11, PTPRD, PTPRF, RAD21, RALA, RANGAP1, RBFOX1, RBX1, RELA, RELN, RERE, RFTN2, RGS1, RHEB, RHOA, RIMS1, RIN3, RLIM, RORA, RPL5, RPS17, RPS26, RPS6KA3, RPTOR, RRAS, RUNDC3B, RWDD2A, SATB2, SBNO1, SCN1A, SCN2A, SCN3A, SCN9A, SDCCAG8, SERPINC1, SERPING1, SERPINI1, SET, SETD1B, SETD5, SETDB1, SF3B1, SH3GL2, SHANK2, SHMT2, SIN3A, SLC1A2, SLC1A3, SLC24A4, SLC30A9, SLC32A1, SLC41A1, SLC6A1, SLC6A2, SLC6A3, SLC6A9, SLC9A6, SLC9A9, SMARCA2, SMARCC2, SMC1A, SMC3, SMG6, SNAP25, SNAP91, SNCA, SNORC, SNU13, SORL1, SOX5, SPCS1, SPPL2C, SRCAP, SREBF1, SREBF2, SRPK2, ST3GAL3, STAC3, STAG1, STAT3, STAT6, STH, STK39, STXBP1, SUGP1, SV2C, SYNE1, SYNGAP1, SYP, SYT1, SYT2, SYT4, TAC3, TACR3, TAF1, TAGAP, TAL1, TAOK2, TBL1XR1, TBR1, TBX6, TCF20, TCF4, TCF7, TKT, TLCD3B, TLK2, TLR9, TM6SF2, TMEM163, TMEM175, TMEM219, TMEM33, TNFAIP3, TNFRSF13C, TNFRSF1A, TNKS, TNRC6B, TOM1L2, TOP1, TPH2, TRAF7, TRANK1, TRAPPC6B, TRIM32, TRIP12, TRRAP, TSC1, TSC2, TSSK6, TTC12, TTN, TYK2, TYW5, UBE2M, UBE3A, UBN2, UNC13A, UPF3B, USP7, VCAM1, VPS13C, VPS29, VRK2, WAC, WBP1L, WDFY3, WDR82, WHAMM, XPC, XRCC6, YJEFN3, YPEL3, YY1, ZCWPW1, ZKSCAN4, ZMAT2, ZMIZ1, ZNF592, ZNF804A

Column: 41598_2020_79268_MOESM1_ESM.xlsx-Table_S5-Unnamed_5
Caption: disorders, we used neuropsychiatric and neurological disorders data gathered from multiple studies (Supplementary Table **S1**)  Supplementary Tables
Genes (356): ABCA7, ABT1, ACO2, ACTR1A, ACTR5, ADCY2, ADGRL3, ADNP, ADRA1B, ADRA2C, AHI1, ALDOA, ALMS1, ANK3, AP1S2, AP3B2, ARHGAP1, ARHGAP27, ARID1B, ARL5B, ARPC3, ARX, AS3MT, ASCL1, ASH1L, ASTN2, ATF4, ATP13A1, ATP1A1, ATP2A2, ATP2C2, ATP5MK, ATPAF2, AUTS2, B4GALT2, B9D1, BACH2, BAG4, BAIAP2, BCL11A, BCL11B, BCL2L12, BIN1, BRAF, C8orf74, CACNA1A, CACNA1D, CACNA1H, CACNA2D3, CACNB2, CALB2, CAMK2A, CAMK2B, CAMK2D, CAMK2G, CCDC24, CD2AP, CD40, CD58, CD6, CDC20, CDC25C, CDK13, CDKL5, CELF1, CENPL, CENPM, CEP290, CHD3, CHD7, CHD8, CHRM4, CHRNA2, CHRNA3, CHRNA5, CHRNA7, CILP2, CKAP5, CLEC16A, CLP1, CNKSR2, CNNM2, CNOT1, CNOT3, CNR1, CNTN4, CNTNAP2, CNTNAP5, CRHR1, CSMD1, CTNND2, CUL3, CUX1, CUX2, DBH, DDB2, DDX3X, DEPDC1B, DEPDC5, DGKQ, DISC1, DNMT3A, DOC2A, DPH2, DPP6, DRC3, DRD1, DRD4, DRD5, DRG2, EDC4, EGR1, EHMT1, EP300, EPHA1, ERBB4, ERCC8, ESR2, ETF1, F2, FAM47E, FAM53C, FBXO11, FCF1, FES, FGFR1, FMR1, FOXP1, FOXP2, GABBR2, GATAD2A, GBA1, GDPD3, GFOD1, GID4, GLT8D1, GPN3, GRIN2A, GRIN2B, GRM5, GRM7, GRM8, H2BC13, H2BC15, HDAC4, HERC2, HIRIP3, HMGN4, HNRNPU, HOXA1, HSPA1A, HSPA9, HSPE1, HTR1B, HTR2C, HUWE1, IL12A, IL7R, IMMP2L, INO80E, INPP5D, IQSEC2, IRF3, IRF8, ITIH3, ITIH4, ITPR3, KANSL1, KAT2B, KAT5, KAT6A, KATNAL2, KCNB1, KDM3B, KDM4A, KDM6A, KIF5C, KMT2A, KMT2C, KMT5A, KMT5B, LCAT, LEO1, LMAN2L, LPAR2, LSM1, MAOB, MAP3K11, MAPK1, MAPT, MBD5, MCCC1, MCL1, MECP2, MED13, MED13L, MEIS2, MET, METTL1, MMEL1, MRM2, MRPS14, MTOR, MYC, MYO15A, NCAN, NCK1, NCKAP1, NDE1, NDUFA13, NDUFA6, NDUFAF2, NEK4, NF1, NIPBL, NKAIN2, NLGN3, NPY, NSD1, NSD3, NSUN6, NT5C2, NTF3, NTNG1, NTRK2, NUDT1, OLIG3, OPCML, PA2G4, PACSIN3, PAX5, PAX6, PBRM1, PCDH19, PCGF6, PDCD11, PDE4B, PGBD1, PHF21A, PHF3, PHF5A, PIK3R2, PITPNM2, PLCB2, POGZ, PPP1CC, PPP1R3B, PPP2CA, PPP2R2A, PPP2R3A, PPP2R5D, PPP4C, PRKCD, PRKN, PRPF3, PRR12, PSMA4, PSMD12, PTCHD1, PTEN, PTK2B, PTPN11, PTPRD, RALA, RANGAP1, RBFOX1, RBX1, RELA, RELN, RERE, RHEB, RIMS1, RIN3, RLIM, RPS17, RPS6KA3, RRAS, RWDD2A, SATB2, SBNO1, SCAF1, SDCCAG8, SETD1B, SETD5, SETDB1, SF3B1, SHANK2, SIN3A, SLC1A2, SLC32A1, SLC6A1, SLC6A3, SLC6A9, SLC9A6, SMARCA2, SMARCC2, SMC1A, SMC3, SMG6, SNAP25, SNU13, SORL1, SPPL2C, SRCAP, SREBF1, SREBF2, STAG1, STAT3, STH, STXBP1, SUGP1, SV2C, SYNGAP1, SYP, SYT1, SYT2, TAC3, TACR3, TAOK2, TBL1XR1, TBX6, TCF20, TCF4, TCF7, TCTN1, TKT, TLCD3B, TLR9, TM6SF2, TMEM163, TMEM175, TNFAIP3, TNKS, TNRC6B, TOM1L2, TRAF7, TRANK1, TRIM32, TSC1, TSC2, TYK2, UBE3A, UNC13A, UPF3B, WAC, WBP1L, WDFY3, WHAMM, XRCC6, YJEFN3, YY1, ZCWPW1, ZKSCAN4, ZMIZ1, ZNF592, ZNF804A
